Paper: PMC10673286
Gene lists read by software from the paper's tables and supplementary files (Rummagene). Names were converted to human gene symbols, whatever the organism studied; row order is not kept.

Column: medicina-59-01997.nxml--Autoantibody
Caption: were identified over the past two years as new target antigens using mass spectrometry. **Table 1**  Different antigens and their featuresPLA2RTHSD7AExostosin 1-2NELL-1SEMA-3bContactin-1PCDH7HTRA1NCAMTGFBR3FAT1Netrin G1
Genes (7): FAT1, HTRA1, NCAM1, PCDH7, PLA2R1, TGFBR3, THSD7A
